Source: Rummagene, which extracts columns of genes from supplementary tables. Genes are given as human symbols even where the study used another organism, and not in the table's order.

Genes (27): DNAJC2, DNAJC3, DNAJC4, DNAJB2, HSPBAP1, DNAJA1, HSBP1, HSPD1, STIP1, DNAJC5, HSPE1, HSPA8, DNAJC19, HSPA1B, HSPA9, DNAJB12, AHSA1, HSPB1, DNAJC22, HSP90B1, HSPA4L, DNAJA3, HSP90AA1, HSPBP1, DNAJC21, DNAJB4, DNAJC16
Column: supp_gad.350250.122_Supplemental_Table_S3.xlsx-Sheet1-Unnamed_5
Caption: Supplemental Material

Paper: PMC10270196
